Paper: PMC7870822 (part 11 of 12)
Source: Rummagene, which extracts columns of genes from supplementary tables. Genes are given as human symbols even where the study used another organism, and not in the table's order.

Column: 41467_2021_21146_MOESM12_ESM.xlsx-Supplemental_Data_File_10-Unnamed_732
Caption: according to analyses using the hypergeometric test (Supplementary Fig. 4a and Supplementary Data Files 8–**10**)  Supplementary Data 10
Genes (10): ABCA1, ADD1, C6, CDKN1A, FADS3, FCN2, GPRC5B, ID3, KIR2DL1, POLG

Column: 41467_2021_21146_MOESM12_ESM.xlsx-Supplemental_Data_File_10-Unnamed_733
Caption: according to analyses using the hypergeometric test (Supplementary Fig. 4a and Supplementary Data Files 8–**10**)  Supplementary Data 10
Genes (10): COMMD1, IL5, ITGB6, NCF4, NINJ1, RBM45, TNIP1, TOR1A, TRAF2, TRIM26

Column: 41467_2021_21146_MOESM12_ESM.xlsx-Supplemental_Data_File_10-Unnamed_734
Caption: according to analyses using the hypergeometric test (Supplementary Fig. 4a and Supplementary Data Files 8–**10**)  Supplementary Data 10
Genes (10): CALR, FABP3, IKZF1, IL5RA, ITPR2, PGC, RAD52, SEMA4G, TRIM5, TYMP

Column: 41467_2021_21146_MOESM12_ESM.xlsx-Supplemental_Data_File_10-Unnamed_735
Caption: according to analyses using the hypergeometric test (Supplementary Fig. 4a and Supplementary Data Files 8–**10**)  Supplementary Data 10
Genes (10): ABCD1, AQP1, EDN3, GRPR, IVD, MICA, MMP14, PDE4B, RAN, THY1

Column: 41467_2021_21146_MOESM12_ESM.xlsx-Supplemental_Data_File_10-Unnamed_736
Caption: according to analyses using the hypergeometric test (Supplementary Fig. 4a and Supplementary Data Files 8–**10**)  Supplementary Data 10
Genes (10): ADA, BRAF, CCR4, CDK4, FAH, IL10RA, JAK1, MPG, NLRC4, RELA

Column: 41467_2021_21146_MOESM12_ESM.xlsx-Supplemental_Data_File_10-Unnamed_737
Caption: according to analyses using the hypergeometric test (Supplementary Fig. 4a and Supplementary Data Files 8–**10**)  Supplementary Data 10
Genes (10): ACADM, CCR1, CDH3, DDB1, IL10RB, KDM6A, PTGS1, SKIC2, SLC22A6, SUN1

Column: 41467_2021_21146_MOESM12_ESM.xlsx-Supplemental_Data_File_10-Unnamed_738
Caption: according to analyses using the hypergeometric test (Supplementary Fig. 4a and Supplementary Data Files 8–**10**)  Supplementary Data 10
Genes (10): CCND2, CD79B, CLN3, IGF1, IL2RA, LIG3, RHPN2, SH2D2A, TNIP1, ZPBP2

Column: 41467_2021_21146_MOESM12_ESM.xlsx-Supplemental_Data_File_10-Unnamed_739
Caption: according to analyses using the hypergeometric test (Supplementary Fig. 4a and Supplementary Data Files 8–**10**)  Supplementary Data 10
Genes (10): APOH, CCL16, CYTH3, IFNA17, LCP2, MERTK, NTAN1, PROCR, SLC22A6, SLC23A2

Column: 41467_2021_21146_MOESM12_ESM.xlsx-Supplemental_Data_File_10-Unnamed_740
Caption: according to analyses using the hypergeometric test (Supplementary Fig. 4a and Supplementary Data Files 8–**10**)  Supplementary Data 10
Genes (9): AKAP9, CD33, CHRM3, CMKLR1, COQ3, FAS, IFNB1, TFR2, WWOX

Column: 41467_2021_21146_MOESM12_ESM.xlsx-Supplemental_Data_File_10-Unnamed_741
Caption: according to analyses using the hypergeometric test (Supplementary Fig. 4a and Supplementary Data Files 8–**10**)  Supplementary Data 10
Genes (10): CKM, CTSD, CXCR3, GPX3, IKBKB, LILRB1, LTB4R, POLG, PSG5, TPSAB1

Column: 41467_2021_21146_MOESM12_ESM.xlsx-Supplemental_Data_File_10-Unnamed_742
Caption: according to analyses using the hypergeometric test (Supplementary Fig. 4a and Supplementary Data Files 8–**10**)  Supplementary Data 10
Genes (10): ABCC2, ANGPT1, CYP27A1, EDAR, EGF, IGF1R, NPR3, PLK1, SLC15A4, TPI1

Column: 41467_2021_21146_MOESM12_ESM.xlsx-Supplemental_Data_File_10-Unnamed_743
Caption: according to analyses using the hypergeometric test (Supplementary Fig. 4a and Supplementary Data Files 8–**10**)  Supplementary Data 10
Genes (10): ADH1B, ANG, C2, CHRM3, CLEC3B, CLU, CSF2, IGF2, PTH, ZNF518B

Column: 41467_2021_21146_MOESM12_ESM.xlsx-Supplemental_Data_File_10-Unnamed_744
Caption: according to analyses using the hypergeometric test (Supplementary Fig. 4a and Supplementary Data Files 8–**10**)  Supplementary Data 10
Genes (10): CARD11, CCR3, CHRNA3, CRY1, CRYAB, GCLC, IGF2R, NREP, RPA3, TERF1

Column: 41467_2021_21146_MOESM12_ESM.xlsx-Supplemental_Data_File_10-Unnamed_745
Caption: according to analyses using the hypergeometric test (Supplementary Fig. 4a and Supplementary Data Files 8–**10**)  Supplementary Data 10
Genes (10): ACADS, ATG16L2, CHRNA5, CYP19A1, ENO1, GLA, GSTO1, IL12RB2, IL17RE, TXNRD2

Column: 41467_2021_21146_MOESM12_ESM.xlsx-Supplemental_Data_File_10-Unnamed_746
Caption: according to analyses using the hypergeometric test (Supplementary Fig. 4a and Supplementary Data Files 8–**10**)  Supplementary Data 10
Genes (10): CD34, COBL, FKBP5, GHSR, IL22RA2, IL6ST, IRF3, PRELP, SIX3, SLC26A3

Column: 41467_2021_21146_MOESM12_ESM.xlsx-Supplemental_Data_File_10-Unnamed_747
Caption: according to analyses using the hypergeometric test (Supplementary Fig. 4a and Supplementary Data Files 8–**10**)  Supplementary Data 10
Genes (10): ANO6, F12, FCGR2A, GIPR, IL1RAP, POLQ, SLC22A5, SLC23A2, SLC5A11, TBX2

Column: 41467_2021_21146_MOESM12_ESM.xlsx-Supplemental_Data_File_10-Unnamed_748
Caption: according to analyses using the hypergeometric test (Supplementary Fig. 4a and Supplementary Data Files 8–**10**)  Supplementary Data 10
Genes (10): COL4A1, DIPK2A, HDC, IL2RA, MASP2, SLC23A1, STX1A, TBL2, TUBB, XIAP

Column: 41467_2021_21146_MOESM12_ESM.xlsx-Supplemental_Data_File_10-Unnamed_749
Caption: according to analyses using the hypergeometric test (Supplementary Fig. 4a and Supplementary Data Files 8–**10**)  Supplementary Data 10
Genes (10): ARG2, CCL28, CDC25A, COL4A2, GUCA2B, IL15RA, IL9, MS4A2, SLC48A1, UGT2B7

Column: 41467_2021_21146_MOESM12_ESM.xlsx-Supplemental_Data_File_10-Unnamed_750
Caption: according to analyses using the hypergeometric test (Supplementary Fig. 4a and Supplementary Data Files 8–**10**)  Supplementary Data 10
Genes (10): APOM, DPP10, GCKR, GPR39, IL9, PLA2G4A, PTPRC, RBM45, SORL1, SULT2A1

Column: 41467_2021_21146_MOESM12_ESM.xlsx-Supplemental_Data_File_10-Unnamed_751
Caption: according to analyses using the hypergeometric test (Supplementary Fig. 4a and Supplementary Data Files 8–**10**)  Supplementary Data 10
Genes (10): AQP2, COL13A1, DROSHA, FDX1, GBA2, METTL13, PROM1, PTS, PVR, TMEM39A

Column: 41467_2021_21146_MOESM12_ESM.xlsx-Supplemental_Data_File_10-Unnamed_752
Caption: according to analyses using the hypergeometric test (Supplementary Fig. 4a and Supplementary Data Files 8–**10**)  Supplementary Data 10
Genes (10): ABCC5, ADM, CFHR1, CXCL6, DOCK7, DSG1, HSPA2, MMP13, MMP16, RPS24

Column: 41467_2021_21146_MOESM12_ESM.xlsx-Supplemental_Data_File_10-Unnamed_753
Caption: according to analyses using the hypergeometric test (Supplementary Fig. 4a and Supplementary Data Files 8–**10**)  Supplementary Data 10
Genes (10): ADORA1, CX3CL1, GYS1, HSPA4, IKZF4, IL22RA2, KIAA0930, MT2A, RAD54B, RXRA

Column: 41467_2021_21146_MOESM12_ESM.xlsx-Supplemental_Data_File_10-Unnamed_754
Caption: according to analyses using the hypergeometric test (Supplementary Fig. 4a and Supplementary Data Files 8–**10**)  Supplementary Data 10
Genes (10): ADORA3, AMH, HBA1, HSPA5, PER2, SAA2, SELP, SLC35F6, TFRC, TPH2

Column: 41467_2021_21146_MOESM12_ESM.xlsx-Supplemental_Data_File_10-Unnamed_755
Caption: according to analyses using the hypergeometric test (Supplementary Fig. 4a and Supplementary Data Files 8–**10**)  Supplementary Data 10
Genes (10): CPT1A, CSF1, FBXW7, GNPAT, GSTM5, HHEX, HSPB2, RELB, TMEM87B, TRAF3

Column: 41467_2021_21146_MOESM12_ESM.xlsx-Supplemental_Data_File_10-Unnamed_756
Caption: according to analyses using the hypergeometric test (Supplementary Fig. 4a and Supplementary Data Files 8–**10**)  Supplementary Data 10
Genes (10): APCS, BUD13, CCL19, CSK, F3, HLA-DPB1, RBFOX1, SST, TIMELESS, TRPM3

Column: 41467_2021_21146_MOESM12_ESM.xlsx-Supplemental_Data_File_10-Unnamed_757
Caption: according to analyses using the hypergeometric test (Supplementary Fig. 4a and Supplementary Data Files 8–**10**)  Supplementary Data 10
Genes (10): EDIL3, GSTCD, HLA-G, HPS1, MUC6, POMGNT1, SCN1A, SKAP2, SLC39A3, TBL1XR1

Column: 41467_2021_21146_MOESM12_ESM.xlsx-Supplemental_Data_File_10-Unnamed_758
Caption: according to analyses using the hypergeometric test (Supplementary Fig. 4a and Supplementary Data Files 8–**10**)  Supplementary Data 10
Genes (9): ADAM12, ATP2A1, CA12, CD81, CGA, HYAL1, PNPLA2, SULT2B1, TRAF3IP2

Column: 41467_2021_21146_MOESM12_ESM.xlsx-Supplemental_Data_File_10-Unnamed_759
Caption: according to analyses using the hypergeometric test (Supplementary Fig. 4a and Supplementary Data Files 8–**10**)  Supplementary Data 10
Genes (9): AICDA, ATG7, ATP2B1, GNRH1, HLA-F, L1CAM, LST1, NRIP1, PARP12

Column: 41467_2021_21146_MOESM12_ESM.xlsx-Supplemental_Data_File_10-Unnamed_760
Caption: according to analyses using the hypergeometric test (Supplementary Fig. 4a and Supplementary Data Files 8–**10**)  Supplementary Data 10
Genes (9): APAF1, CASP2, CFHR5, HLA-C, LTB, MDM2, MT3, PCCA, RRM2B

Column: 41467_2021_21146_MOESM12_ESM.xlsx-Supplemental_Data_File_10-Unnamed_761
Caption: according to analyses using the hypergeometric test (Supplementary Fig. 4a and Supplementary Data Files 8–**10**)  Supplementary Data 10
Genes (9): CAD, CCL13, COXFA4, HLA-DRA, HSPA5, IFI16, LRRC8B, NOTCH3, PON2

Column: 41467_2021_21146_MOESM12_ESM.xlsx-Supplemental_Data_File_10-Unnamed_762
Caption: according to analyses using the hypergeometric test (Supplementary Fig. 4a and Supplementary Data Files 8–**10**)  Supplementary Data 10
Genes (9): E2F2, FOXA2, IRF2, ITLN1, KIT, MOCOS, NEIL1, PRKDC, TNFRSF11B

Column: 41467_2021_21146_MOESM12_ESM.xlsx-Supplemental_Data_File_10-Unnamed_763
Caption: according to analyses using the hypergeometric test (Supplementary Fig. 4a and Supplementary Data Files 8–**10**)  Supplementary Data 10
Genes (9): HBG1, HNF4A, MAOA, MCPH1, PFN1, POLH, RBMS3, RETN, SLC49A4

Column: 41467_2021_21146_MOESM12_ESM.xlsx-Supplemental_Data_File_10-Unnamed_764
Caption: according to analyses using the hypergeometric test (Supplementary Fig. 4a and Supplementary Data Files 8–**10**)  Supplementary Data 10
Genes (8): CASP4, FRMD3, HIF1A, MYOZ2, PDGFRA, SERPINC1, SIAE, TET2

Column: 41467_2021_21146_MOESM12_ESM.xlsx-Supplemental_Data_File_10-Unnamed_765
Caption: according to analyses using the hypergeometric test (Supplementary Fig. 4a and Supplementary Data Files 8–**10**)  Supplementary Data 10
Genes (8): CASP6, IDH1, PIK3CB, PPFIA4, SRR, TNFRSF18, TSLP, XDH

Column: 41467_2021_21146_MOESM12_ESM.xlsx-Supplemental_Data_File_10-Unnamed_766
Caption: according to analyses using the hypergeometric test (Supplementary Fig. 4a and Supplementary Data Files 8–**10**)  Supplementary Data 10
Genes (8): ABCA1, ATOX1, BCAT1, CARD11, CASP7, CNDP1, NBEAL1, THBS1

Column: 41467_2021_21146_MOESM12_ESM.xlsx-Supplemental_Data_File_10-Unnamed_767
Caption: according to analyses using the hypergeometric test (Supplementary Fig. 4a and Supplementary Data Files 8–**10**)  Supplementary Data 10
Genes (8): FGFR3, HERC2, NLRC5, NMT2, NOTCH1, RBMS1, TBX1, TNFRSF10B

Column: 41467_2021_21146_MOESM12_ESM.xlsx-Supplemental_Data_File_10-Unnamed_768
Caption: according to analyses using the hypergeometric test (Supplementary Fig. 4a and Supplementary Data Files 8–**10**)  Supplementary Data 10
Genes (8): ABCC1, CASP9, CCL17, CD8A, DEFA5, OSMR, SSTR2, ZNF699

Column: 41467_2021_21146_MOESM12_ESM.xlsx-Supplemental_Data_File_10-Unnamed_769
Caption: according to analyses using the hypergeometric test (Supplementary Fig. 4a and Supplementary Data Files 8–**10**)  Supplementary Data 10
Genes (8): CASP10, CBX6, CYBRD1, DRD3, IL6ST, MYLK, THADA, TRIM15

Column: 41467_2021_21146_MOESM12_ESM.xlsx-Supplemental_Data_File_10-Unnamed_770
Caption: according to analyses using the hypergeometric test (Supplementary Fig. 4a and Supplementary Data Files 8–**10**)  Supplementary Data 10
Genes (8): ABCC4, CARD11, CUBN, GP9, ICAM3, ITGAV, MAPKAPK2, TATDN3

Column: 41467_2021_21146_MOESM12_ESM.xlsx-Supplemental_Data_File_10-Unnamed_771
Caption: according to analyses using the hypergeometric test (Supplementary Fig. 4a and Supplementary Data Files 8–**10**)  Supplementary Data 10
Genes (8): ARHGEF5, FOXO3, GLB1, GRIN2A, LIPF, RHOU, SLC30A8, TRPC1

Column: 41467_2021_21146_MOESM12_ESM.xlsx-Supplemental_Data_File_10-Unnamed_772
Caption: according to analyses using the hypergeometric test (Supplementary Fig. 4a and Supplementary Data Files 8–**10**)  Supplementary Data 10
Genes (8): CCR2, CCR3, EGFL8, FYN, GALNS, HSP90AA1, LRRCC1, TNFSF11

Column: 41467_2021_21146_MOESM12_ESM.xlsx-Supplemental_Data_File_10-Unnamed_773
Caption: according to analyses using the hypergeometric test (Supplementary Fig. 4a and Supplementary Data Files 8–**10**)  Supplementary Data 10
Genes (8): AKR1A1, FGG, GABBR1, IDUA, IL15RA, MPPE1, TP63, TXNDC5

Column: 41467_2021_21146_MOESM12_ESM.xlsx-Supplemental_Data_File_10-Unnamed_774
Caption: according to analyses using the hypergeometric test (Supplementary Fig. 4a and Supplementary Data Files 8–**10**)  Supplementary Data 10
Genes (8): ADAM33, ADAR, AGFG2, AKR1C3, DRD1, GSTA1, HHEX, KLRB1

Column: 41467_2021_21146_MOESM12_ESM.xlsx-Supplemental_Data_File_10-Unnamed_775
Caption: according to analyses using the hypergeometric test (Supplementary Fig. 4a and Supplementary Data Files 8–**10**)  Supplementary Data 10
Genes (8): FANCE, HLF, ICOSLG, IGF2BP2, KLRC2, SNTB1, STAT2, TRADD

Column: 41467_2021_21146_MOESM12_ESM.xlsx-Supplemental_Data_File_10-Unnamed_776
Caption: according to analyses using the hypergeometric test (Supplementary Fig. 4a and Supplementary Data Files 8–**10**)  Supplementary Data 10
Genes (8): ACOX1, CSF3, EHMT2, GP1BA, IL6ST, SLC22A5, STS, TSC2

Column: 41467_2021_21146_MOESM12_ESM.xlsx-Supplemental_Data_File_10-Unnamed_777
Caption: according to analyses using the hypergeometric test (Supplementary Fig. 4a and Supplementary Data Files 8–**10**)  Supplementary Data 10
Genes (8): BTN3A2, CRY1, FCGRT, IL17A, MAP3K7, SLC25A11, SMAD1, TPM1

Column: 41467_2021_21146_MOESM12_ESM.xlsx-Supplemental_Data_File_10-Unnamed_778
Caption: according to analyses using the hypergeometric test (Supplementary Fig. 4a and Supplementary Data Files 8–**10**)  Supplementary Data 10
Genes (8): ATG7, CCR4, FADS1, FOS, KIT, NR2F2, RAPGEF1, VIPR1

Column: 41467_2021_21146_MOESM12_ESM.xlsx-Supplemental_Data_File_10-Unnamed_779
Caption: according to analyses using the hypergeometric test (Supplementary Fig. 4a and Supplementary Data Files 8–**10**)  Supplementary Data 10
Genes (7): CNR1, ENOX2, EXT2, GYS2, LRP5, TGFBR3, VEGFB

Column: 41467_2021_21146_MOESM12_ESM.xlsx-Supplemental_Data_File_10-Unnamed_780
Caption: according to analyses using the hypergeometric test (Supplementary Fig. 4a and Supplementary Data Files 8–**10**)  Supplementary Data 10
Genes (6): CNTF, GHRHR, PDE11A, RNMT, TBC1D2, VTN

Column: 41467_2021_21146_MOESM12_ESM.xlsx-Supplemental_Data_File_10-Unnamed_781
Caption: according to analyses using the hypergeometric test (Supplementary Fig. 4a and Supplementary Data Files 8–**10**)  Supplementary Data 10
Genes (7): AKR1B10, GLO1, LCN2, PAX5, RUSC2, TPP1, VWF

Column: 41467_2021_21146_MOESM12_ESM.xlsx-Supplemental_Data_File_10-Unnamed_782
Caption: according to analyses using the hypergeometric test (Supplementary Fig. 4a and Supplementary Data Files 8–**10**)  Supplementary Data 10
Genes (7): ATP6V0D1, AXIN1, CMA1, LEP, PTAFR, RIGI, XRCC3

Column: 41467_2021_21146_MOESM12_ESM.xlsx-Supplemental_Data_File_10-Unnamed_783
Caption: according to analyses using the hypergeometric test (Supplementary Fig. 4a and Supplementary Data Files 8–**10**)  Supplementary Data 10
Genes (7): CHD2, CPS1, IL17RA, INHBC, KIDINS220, SERPING1, TP53I3

Column: 41467_2021_21146_MOESM12_ESM.xlsx-Supplemental_Data_File_10-Unnamed_784
Caption: according to analyses using the hypergeometric test (Supplementary Fig. 4a and Supplementary Data Files 8–**10**)  Supplementary Data 10
Genes (7): CLN8, HLA-DQB2, KLK4, MME, NCAN, RING1, TGFBR3

Column: 41467_2021_21146_MOESM12_ESM.xlsx-Supplemental_Data_File_10-Unnamed_785
Caption: according to analyses using the hypergeometric test (Supplementary Fig. 4a and Supplementary Data Files 8–**10**)  Supplementary Data 10
Genes (7): EPO, IGF2, RNF5, SMARCA2, TIAM1, UAP1, ZMPSTE24

Column: 41467_2021_21146_MOESM12_ESM.xlsx-Supplemental_Data_File_10-Unnamed_786
Caption: according to analyses using the hypergeometric test (Supplementary Fig. 4a and Supplementary Data Files 8–**10**)  Supplementary Data 10
Genes (7): CCN2, CD93, FGF23, LONP1, SAA2, TBXAS1, TGFBR3

Column: 41467_2021_21146_MOESM12_ESM.xlsx-Supplemental_Data_File_10-Unnamed_787
Caption: according to analyses using the hypergeometric test (Supplementary Fig. 4a and Supplementary Data Files 8–**10**)  Supplementary Data 10
Genes (7): DUSP1, PIK3CB, RNF217, ST6GAL1, TAF1, TNXB, VPS13A

Column: 41467_2021_21146_MOESM12_ESM.xlsx-Supplemental_Data_File_10-Unnamed_788
Caption: according to analyses using the hypergeometric test (Supplementary Fig. 4a and Supplementary Data Files 8–**10**)  Supplementary Data 10
Genes (7): AHR, CACNA1D, CNTNAP2, DHRS13, LRP5, ST8SIA1, TEK

Column: 41467_2021_21146_MOESM12_ESM.xlsx-Supplemental_Data_File_10-Unnamed_789
Caption: according to analyses using the hypergeometric test (Supplementary Fig. 4a and Supplementary Data Files 8–**10**)  Supplementary Data 10
Genes (7): CPT1A, LDLRAP1, MRPS30, SLC1A2, SLC46A1, TCN1, TF

Column: 41467_2021_21146_MOESM12_ESM.xlsx-Supplemental_Data_File_10-Unnamed_790
Caption: according to analyses using the hypergeometric test (Supplementary Fig. 4a and Supplementary Data Files 8–**10**)  Supplementary Data 10
Genes (7): CCDC80, E2F1, FN3K, RASGRP1, TFAP2B, THBS2, TTBK2

Column: 41467_2021_21146_MOESM12_ESM.xlsx-Supplemental_Data_File_10-Unnamed_791
Caption: according to analyses using the hypergeometric test (Supplementary Fig. 4a and Supplementary Data Files 8–**10**)  Supplementary Data 10
Genes (7): ABCC5, BAX, COL6A2, CRYBG3, EXT1, SMPD1, SYK

Column: 41467_2021_21146_MOESM12_ESM.xlsx-Supplemental_Data_File_10-Unnamed_792
Caption: according to analyses using the hypergeometric test (Supplementary Fig. 4a and Supplementary Data Files 8–**10**)  Supplementary Data 10
Genes (7): ADAM17, ADH5, CR1, KLF5, MS4A1, RAB5B, RNF185

Column: 41467_2021_21146_MOESM12_ESM.xlsx-Supplemental_Data_File_10-Unnamed_793
Caption: according to analyses using the hypergeometric test (Supplementary Fig. 4a and Supplementary Data Files 8–**10**)  Supplementary Data 10
Genes (7): CCL4, IL17F, MEF2A, PFKL, PTGES, RXRB, TNFSF13

Column: 41467_2021_21146_MOESM12_ESM.xlsx-Supplemental_Data_File_10-Unnamed_794
Caption: according to analyses using the hypergeometric test (Supplementary Fig. 4a and Supplementary Data Files 8–**10**)  Supplementary Data 10
Genes (7): CARD9, HMGCR, MUC2, PARP9, RPP21, SLC11A2, TNFSF10

Column: 41467_2021_21146_MOESM12_ESM.xlsx-Supplemental_Data_File_10-Unnamed_795
Caption: according to analyses using the hypergeometric test (Supplementary Fig. 4a and Supplementary Data Files 8–**10**)  Supplementary Data 10
Genes (7): ACACA, MUC5AC, PARL, RIPK1, SCUBE1, TGFBR1, ZNF23

Column: 41467_2021_21146_MOESM12_ESM.xlsx-Supplemental_Data_File_10-Unnamed_796
Caption: according to analyses using the hypergeometric test (Supplementary Fig. 4a and Supplementary Data Files 8–**10**)  Supplementary Data 10
Genes (7): CCNL1, CHUK, ENAH, MAK, NPPA, RIPK2, SERPING1

Column: 41467_2021_21146_MOESM12_ESM.xlsx-Supplemental_Data_File_10-Unnamed_797
Caption: according to analyses using the hypergeometric test (Supplementary Fig. 4a and Supplementary Data Files 8–**10**)  Supplementary Data 10
Genes (6): CHST6, CNDP2, GSTT2, MAP3K1, NTRK1, PROZ

Column: 41467_2021_21146_MOESM12_ESM.xlsx-Supplemental_Data_File_10-Unnamed_798
Caption: according to analyses using the hypergeometric test (Supplementary Fig. 4a and Supplementary Data Files 8–**10**)  Supplementary Data 10
Genes (7): MYO9B, NGFR, PKD1, RNF43, SWAP70, WHR1, WWOX

Column: 41467_2021_21146_MOESM12_ESM.xlsx-Supplemental_Data_File_10-Unnamed_799
Caption: according to analyses using the hypergeometric test (Supplementary Fig. 4a and Supplementary Data Files 8–**10**)  Supplementary Data 10
Genes (7): APAF1, CCKAR, IRF1, LTBR, PEPD, PLCG2, SERPINB2

Column: 41467_2021_21146_MOESM12_ESM.xlsx-Supplemental_Data_File_10-Unnamed_800
Caption: according to analyses using the hypergeometric test (Supplementary Fig. 4a and Supplementary Data Files 8–**10**)  Supplementary Data 10
Genes (7): CHEK2, FAM20C, HSPA1L, MX1, PER3, POGLUT2, POLB

Column: 41467_2021_21146_MOESM12_ESM.xlsx-Supplemental_Data_File_10-Unnamed_801
Caption: according to analyses using the hypergeometric test (Supplementary Fig. 4a and Supplementary Data Files 8–**10**)  Supplementary Data 10
Genes (7): ADAM30, ATP1A1, LIPC, MTMR3, OVOL1, PRODH, SUOX

Column: 41467_2021_21146_MOESM12_ESM.xlsx-Supplemental_Data_File_10-Unnamed_802
Caption: according to analyses using the hypergeometric test (Supplementary Fig. 4a and Supplementary Data Files 8–**10**)  Supplementary Data 10
Genes (7): EIF3H, HNRNPUL1, PIK3CA, PRKCG, PRSS1, TEAD2, TRPA1

Column: 41467_2021_21146_MOESM12_ESM.xlsx-Supplemental_Data_File_10-Unnamed_803
Caption: according to analyses using the hypergeometric test (Supplementary Fig. 4a and Supplementary Data Files 8–**10**)  Supplementary Data 10
Genes (7): BTN2A1, MAP2K6, NRP1, RNF213, THBD, TMEM70, UNG

Column: 41467_2021_21146_MOESM12_ESM.xlsx-Supplemental_Data_File_10-Unnamed_804
Caption: according to analyses using the hypergeometric test (Supplementary Fig. 4a and Supplementary Data Files 8–**10**)  Supplementary Data 10
Genes (7): ASPSCR1, CASP6, F2RL3, MAVS, OPTN, RAC2, ZAP70

Column: 41467_2021_21146_MOESM12_ESM.xlsx-Supplemental_Data_File_10-Unnamed_805
Caption: according to analyses using the hypergeometric test (Supplementary Fig. 4a and Supplementary Data Files 8–**10**)  Supplementary Data 10
Genes (7): ACP5, ACVR1, CX3CR1, MAP3K14, PNPLA3, SMARCB1, USP37

Column: 41467_2021_21146_MOESM12_ESM.xlsx-Supplemental_Data_File_10-Unnamed_806
Caption: according to analyses using the hypergeometric test (Supplementary Fig. 4a and Supplementary Data Files 8–**10**)  Supplementary Data 10
Genes (7): CCRL2, JAG1, NNMT, POMC, RECQL4, RIPK1, WDR54

Column: 41467_2021_21146_MOESM12_ESM.xlsx-Supplemental_Data_File_10-Unnamed_807
Caption: according to analyses using the hypergeometric test (Supplementary Fig. 4a and Supplementary Data Files 8–**10**)  Supplementary Data 10
Genes (7): BDKRB1, CD3E, CDC25C, IL2RG, PON3, SERPING1, SIRAL1

Column: 41467_2021_21146_MOESM12_ESM.xlsx-Supplemental_Data_File_10-Unnamed_808
Caption: according to analyses using the hypergeometric test (Supplementary Fig. 4a and Supplementary Data Files 8–**10**)  Supplementary Data 10
Genes (7): DDIT4L, DPYD, FA2H, HTR3B, IFNA1, PSMD6, SIGIRR

Column: 41467_2021_21146_MOESM12_ESM.xlsx-Supplemental_Data_File_10-Unnamed_809
Caption: according to analyses using the hypergeometric test (Supplementary Fig. 4a and Supplementary Data Files 8–**10**)  Supplementary Data 10
Genes (7): ARHGEF2, CCND2, EPHX2, IKZF2, INHBA, TAP1, TOR1A

Column: 41467_2021_21146_MOESM12_ESM.xlsx-Supplemental_Data_File_10-Unnamed_810
Caption: according to analyses using the hypergeometric test (Supplementary Fig. 4a and Supplementary Data Files 8–**10**)  Supplementary Data 10
Genes (7): ATP1A1, BUB1, CD28, CD55, FBN2, GRHPR, RNF150

Column: 41467_2021_21146_MOESM12_ESM.xlsx-Supplemental_Data_File_10-Unnamed_811
Caption: according to analyses using the hypergeometric test (Supplementary Fig. 4a and Supplementary Data Files 8–**10**)  Supplementary Data 10
Genes (7): A2M, DCTN1, ENPP1, FEN1, GRAP2, NOP56, OPTN

Column: 41467_2021_21146_MOESM12_ESM.xlsx-Supplemental_Data_File_10-Unnamed_812
Caption: according to analyses using the hypergeometric test (Supplementary Fig. 4a and Supplementary Data Files 8–**10**)  Supplementary Data 10
Genes (7): CNGB1, FHIT, HMGCS2, NHERF1, NUDT10, PLA2G2A, ZNF148

Column: 41467_2021_21146_MOESM12_ESM.xlsx-Supplemental_Data_File_10-Unnamed_813
Caption: according to analyses using the hypergeometric test (Supplementary Fig. 4a and Supplementary Data Files 8–**10**)  Supplementary Data 10
Genes (7): FOXJ1, IL12RB1, LRRFIP1, MMS19, PHLDB1, RAI1, ZBTB25

Column: 41467_2021_21146_MOESM12_ESM.xlsx-Supplemental_Data_File_10-Unnamed_814
Caption: according to analyses using the hypergeometric test (Supplementary Fig. 4a and Supplementary Data Files 8–**10**)  Supplementary Data 10
Genes (7): ALPL, ANGPT1, CCR7, DLG5, GNE, IFNGR1, LGALS3

Column: 41467_2021_21146_MOESM12_ESM.xlsx-Supplemental_Data_File_10-Unnamed_815
Caption: according to analyses using the hypergeometric test (Supplementary Fig. 4a and Supplementary Data Files 8–**10**)  Supplementary Data 10
Genes (7): ARAP1, CD80, GALK1, GSR, IMPDH1, RAB8B, SLC17A2

Column: 41467_2021_21146_MOESM12_ESM.xlsx-Supplemental_Data_File_10-Unnamed_816
Caption: according to analyses using the hypergeometric test (Supplementary Fig. 4a and Supplementary Data Files 8–**10**)  Supplementary Data 10
Genes (7): ALOX15, CCR1, CD34, CDKN2C, CFH, GDAP1, GHSR

Column: 41467_2021_21146_MOESM12_ESM.xlsx-Supplemental_Data_File_10-Unnamed_817
Caption: according to analyses using the hypergeometric test (Supplementary Fig. 4a and Supplementary Data Files 8–**10**)  Supplementary Data 10
Genes (7): BHMT2, CCR1, GSTM2, IKBKE, PPARGC1B, PPT2, ZC3HAV1L

Column: 41467_2021_21146_MOESM12_ESM.xlsx-Supplemental_Data_File_10-Unnamed_818
Caption: according to analyses using the hypergeometric test (Supplementary Fig. 4a and Supplementary Data Files 8–**10**)  Supplementary Data 10
Genes (7): CTSS, DAB2, ENTPD1, HOGA1, IRAK3, NCKAP5, SCHIP1

Column: 41467_2021_21146_MOESM12_ESM.xlsx-Supplemental_Data_File_10-Unnamed_819
Caption: according to analyses using the hypergeometric test (Supplementary Fig. 4a and Supplementary Data Files 8–**10**)  Supplementary Data 10
Genes (7): CADM1, CD81, CHMP2B, CHRM3, ENG, KLF12, SLC24A5

Column: 41467_2021_21146_MOESM12_ESM.xlsx-Supplemental_Data_File_10-Unnamed_820
Caption: according to analyses using the hypergeometric test (Supplementary Fig. 4a and Supplementary Data Files 8–**10**)  Supplementary Data 10
Genes (7): ATP2C1, HS3ST3B1, ITGB4, LGALS2, NR1H3, OPRM1, PIK3R3

Column: 41467_2021_21146_MOESM12_ESM.xlsx-Supplemental_Data_File_10-Unnamed_821
Caption: according to analyses using the hypergeometric test (Supplementary Fig. 4a and Supplementary Data Files 8–**10**)  Supplementary Data 10
Genes (7): CD74, FANCG, IL6, KDR, MTHFS, RPS6KB1, SMAD1

Column: 41467_2021_21146_MOESM12_ESM.xlsx-Supplemental_Data_File_10-Unnamed_822
Caption: according to analyses using the hypergeometric test (Supplementary Fig. 4a and Supplementary Data Files 8–**10**)  Supplementary Data 10
Genes (7): FKTN, IFNA17, IL37, KLK15, PTGS2, SGK1, TBC1D4

Column: 41467_2021_21146_MOESM12_ESM.xlsx-Supplemental_Data_File_10-Unnamed_823
Caption: according to analyses using the hypergeometric test (Supplementary Fig. 4a and Supplementary Data Files 8–**10**)  Supplementary Data 10
Genes (7): FGF14, GATA1, IGHMBP2, MAP4K3, RARB, RB1, UMPS

Column: 41467_2021_21146_MOESM12_ESM.xlsx-Supplemental_Data_File_10-Unnamed_824
Caption: according to analyses using the hypergeometric test (Supplementary Fig. 4a and Supplementary Data Files 8–**10**)  Supplementary Data 10
Genes (7): ACE2, ALOX12, BMP1, CYP4F2, FLVCR1, GCDH, PROCR
